Paper: PMC12026309
Gene lists read by software from the paper's tables and supplementary files (Rummagene). Names were converted to human gene symbols, whatever the organism studied; row order is not kept.

Column: cimb-47-00221.nxml-Table_2-Unnamed_0
Genes (16): IL1A, CCL20, CXCL9, NFKB2, MMP9, IGFBP3, FOXO4, MMP10, CDKN2B, NFKB1, IL6, CCL5, E2F3, CXCL2, TIMP1, TIMP2
